Paper: PMC9263135
Gene lists read by software from the paper's tables and supplementary files (Rummagene). Names were converted to human gene symbols, whatever the organism studied; row order is not kept.

Column: Table_2.xlsx-Target_LIHC_results-Mutation_of
Caption: mutations were found to be significantly correlated with p62 deregulation (p<0.05; fold change>1.44) ( **Supplementary Table S2**)  Click here for additional data file
Genes (25): ALB, ARHGEF17, AXIN1, BAP1, CLSTN2, COL9A1, DHX9, DNAH10, DOCK2, EML5, FAT4, FCGBP, IL6ST, KCNB2, LRP1, LRRIQ1, MED13L, PCDH7, PTPRB, SLC4A3, SLC9C1, SYNE1, TG, TP53, TRPM6

Column: Table_1.xlsx-Sheet1-Hgene
Caption: FusionGDB analysis reveals 33 different Sqstm1 fusion genes in various cancers and diseases ( **Supplementary Table S1**)  Click here for additional data file
Genes (17): ALB, ARHGDIA, AXL, CCT3, CYB561, FGR, HLA-DPA1, INS-IGF2, INTS1, NUCLEOLIN, PLEKHA6, PPP6R2, RPL18, SPINK4, SQSTM1, TSPAN10, UTP3

Column: Table_1.xlsx-Sheet1-Tgene
Caption: FusionGDB analysis reveals 33 different Sqstm1 fusion genes in various cancers and diseases ( **Supplementary Table S1**)  Click here for additional data file
Genes (17): ALK, AP1G2, CPB1, GRIA1, HIPK2, HSD17B8, IQCE, KMT2C, NTRK1, NTRK2, PDLIM7, PIGR, PKM, PLIN2, PPM1K, RABGAP1L, SQSTM1

Column: Table_3.xlsx-UALCAN-Genes
Caption: level in LIHC, such as TXNRD1, SRXN1, NFE2L2, TTC1 (encoding TRP1), and TKT ( **Supplementary Table S3**)  Click here for additional data file
Genes (313): AARSD1, AATF, ABCB6, AFG2A, AK2, AKIP1, AKR1B10, AKR1C1, AKR1C2, AKR1C3, ANKHD1-EIF4EBP3, ANKRD39, AP3B1, AP5Z1, ARHGEF37, ASF1A, ASPH, ATG10, ATG12, ATIC, ATP5MC1, ATP6V0B, ATP6V0E1, ATP6V1C1, B3GAT3, BAG2, BOP1, CANX, CAPZA1, CBX2, CC2D1B, CCT3, CCT6A, CDC23, CKLF, COA7, COMMD5, COPA, COPS5, CPAP, CSTB, CTAGE4, CTAGE9, CTSA, CWC27, CYB5R5, CYC1, DAP3, DCAF13, DCTN4, DDX41, DDX51, DDX56, DELE1, DHX37, DNAJC7, DNTTIP2, DPH2, DYNC1LI1, EBNA1BP2, EIF2B3, EIF3B, EIF3M, ELOC, EMC3, ENO1, ENOPH1, EPB41, EPDR1, EPRS1, ETF1, FAF2, FAM114A2, FAM53C, FARSB, FLAD1, FTH1, FTL, FUBP1, G6PD, GARIN2, GBA1, GCLM, GLA, GLRX2, GNL2, GNPDA1, GPATCH3, GPATCH4, GPRIN1, GPX2, GRINA, GRK6, GRPEL2, GSR, HARS1, HARS2, HAX1, HEXB, HGS, HINT1, HMGXB3, HNRNPAB, HRAS, HSF1, HSPA4, HSPA9, HTATIP2, IGF2BP3, IK, INTS8, JMJD6, JPT1, KCMF1, KEAP1, KLHL12, KLHL21, LARP1, LARS1, LASP1, LGTN, LMAN2, LMNA, LRP12, LSM10, LY96, MACIR, MAFG, MAP4K2, MAPKAPK2, ME1, MED7, MED8, METTL1, MGAT4B, MIIP, MIX23, MPZ, MRPL22, MRPL24, MRPL58, MRPS15, MRPS23, MRPS30, MRPS5, MRPS7, MRPS9, MRTO4, MSC, MSTO1, MTDH, MTERF3, MTX1, NAA20, NARS1, NCAPG, NDC80, NDUFAF2, NDUFB9, NFKB2, NHP2, NLN, NME1, NOC2L, NOC4L, NOL12, NOP16, NPL, NPM1, NQO1, NRDC, NSMCE2, NUDC, NUFIP1, OAZ3, OSGIN2, P2RY6, PA2G4, PAIP2, PALLD, PELO, PFDN2, PGD, PHAX, PHB1, PIR, PKIB, PLEKHA8, POC5, POLR2K, POLR3C, POLR3E, POLR3G, POMP, PPIA, PPIAL4C, PPP2CA, PRDX1, PRELID1, PRR7, PSMA1, PSMA5, PSMB2, PSMB4, PSMC2, PSMC3, PSMD12, PSMD13, PSMD14, PSMD4, PTDSS1, PTGR1, PTTG1, PUF60, PUS1, PUSL1, QTGAL, RAB24, RAB5IF, RABIF, RAD54B, RAN, RARS1, RBM19, RBM22, RBM45, RGS14, RIOK2, RIOX2, RIPK2, RITA1, RNH1, RPF2, RPL26L1, RRP8, RRP9, RUFY1, SCAMP3, SCNM1, SF3B4, SIRT7, SLC26A6, SLC38A6, SLC66A1, SMG5, SNX2, SNX8, SRA1, SRM, SRP19, SRXN1, SSBP1, STC2, STIP1, STK3, TAF12, TAF9, TALDO1, TATDN1, TBC1D31, TBC1D9B, TCOF1, TGM3, THEM4, THOC7, TIGD6, TIPRL, TKT, TMEM126A, TMEM69, TMEM81, TNIP1, TNPO1, TOMM40L, TPM3, TRIM16, TRIM25, TRIM6, TRMT1, TRMT112, TRPM2, TSLIG1, TTC1, TTC4, TXN, TXNL1, TXNRD1, UBE2D2, UBR4, UCK2, UGDH, UGT1A5, UGT2B4, UROD, UTP15, VCF1, VDAC1, VPS11, WASHC5, WDR4, WDR55, WDR77, YARS1, YBX1, YTHDF2, ZBTB17, ZBTB41, ZDHHC18, ZFPL1, ZNF346, ZNF408, ZNF746, ZPR1

Column: Table_5.xlsx-BIOGRID-GENE-114397-4_4_206_tab-Official_Symbol_Interactor_A
Caption: large pool of p62 interactors in both high and low throughput profiling assays ( **Supplementary Table S5**)  Click here for additional data file
Genes (355): ADAMTS12, AGAP1, AGR2, AJUBA, AMBRA1, AMOT, ANGPTL8, ANLN, AP2B1, AR, ATG16L1, ATG5, ATXN1, ATXN3, AURKB, B3GAT1, BAG3, BAG5, BBC3, BCL10, BCL2, BECN1, BID, BIRC3, BNIP1, BNIP3, BNIP3L, BRCA1, BRD1, BTF3, C1QTNF1, CALCOCO2, CALCR, CALM1, CALR, CASP8, CAV1, CCDC50, CCDC88C, CCNB1, CCND1, CCNF, CD44, CD96, CDC37, CDC6, CDK1, CDK9, CEP135, CFTR, CGAS, CHAF1A, CHDH, CHMP4B, CHRNB4, CIT, CNOT2, CNOT9, CNTRL, CRBN, CRHBP, CRYAB, CSNK1A1, CSNK2A1, CSNK2A2, CST11, CST8, CUL2, CUL3, CUL7, CYLD, DAXX, DAZAP2, DCAF15, DCP2, DDX5, DLST, DNAI1, DNAI2, DNAJC10, DVL2, DYRK1A, ECT2, EDDM3B, EDEM1, EEF1D, EGLN3, ELAVL1, ELOB, ELOC, ENC1, EPAS1, EPM2A, ESR1, ESR2, FAM20C, FAS, FBL, FBXW7, FHOD3, FIBIN, FIS1, FLNA, FLNB, FUNDC1, GABARAP, GABARAPL1, GABARAPL2, GBF1, GBP2, GCH1, GEMIN4, GJA1, GJD3, GLIPR1L2, GOLGA1, GREM2, GSK3B, HDAC6, HFE, HLA-DPB1, HNRNPA2B1, HSPA5, HSPB1, HTR3A, HTT, IFI16, IFIH1, IFITM1, IFITM3, IGF2BP1, IKBKB, IKBKG, IL17F, IL7R, IMPDH2, INO80B, INSL5, INSR, IRAK1, IRF3, IRF8, ISG15, JOSD1, JUN, KAT5, KDM1A, KDR, KEAP1, KERA, KIAA0753, KIF14, KIF20A, KIF23, KIF5B, KLHL3, KRAS, KRT8, LCK, LDHA, LGALS3, LLGL2, LMBR1L, LRRK1, LRRK2, LY6G5C, MALT1, MAP1LC3A, MAP1LC3B, MAP1LC3C, MAP2K5, MAP3K3, MAPK13, MAPK14, MAPK6, MAPT, MAVS, MECOM, MED4, MFN2, MIB1, MLH1, MLST8, MOAP1, MOV10, MTDH, MTOR, MYC, MYO6, NBR1, NEDD4, NGFR, NLRP3, NOD2, NOTCH1, NPM1, NTRK1, NTRK2, NTRK3, NUB1, NUPR1, NXF1, OCIAD1, OGT, OPTN, OTUD7B, P2RY6, PADI1, PAN2, PARK7, PARP1, PARP10, PAWR, PCK1, PDCD4, PDE4A, PDPK1, PEX5, PHB1, PHB2, PIK3CA, PIK3R1, PIK3R2, PINK1, PLIN1, PLN, PML, POGLUT1, PPP1CA, PRC1, PRDM9, PRKCD, PRKCI, PRKCZ, PRKN, PRR27, PSMA6, PSMB2, PSMC2, PSMD10, PSMD14, PSMD4, PXMP2, PXN, PYCARD, RAD18, RAD23A, RAD51, RAD54L2, RAF1, RARA, RB1CC1, RBM45, REL, RELA, RETN, RIGI, RIPK1, RIPK4, RMND5A, RNF166, RNF168, RNF26, RNF31, RNF4, RPL37, RPTOR, RRAGC, RXRA, SASS6, SCCPDH, SDHA, SERPINA1, SESN1, SESN2, SH3BGRL, SHMT2, SKI, SKP2, SMAD3, SMN1, SNCA, SOX2, SPRED2, SQSTM1, SRRM2, ST14, STUB1, SYNE3, SYNPO2, TARDBP, TAX1BP1, TBK1, TES, TGFB1, TGM2, TMEM17, TMEM192, TMPO, TMX1, TNFAIP3, TNFRSF10A, TNFSF18, TNK2, TOLLIP, TP53, TP53INP1, TRAF1, TRAF6, TRIB3, TRIM11, TRIM13, TRIM21, TRIM23, TRIM25, TRIM32, TRIM37, TRIM5, TRIM50, TRIM55, TRIM63, TRIP4, TTN, TUBA1A, TUBB, TXNL1, UBC, UBD, UBE2D2, UBE2D3, UBQLN2, UBXN1, ULK1, USP14, USP19, USP20, USP8, VANGL2, VASP, VCP, VDAC1, VDR, VHL, VIM, VIRMA, VWCE, WBP4, WDFY3, WDR77, WDR81, XIAP, XPO1, ZCCHC10, ZFAND5, ZRANB1

Column: Table_5.xlsx-BIOGRID-GENE-114397-4_4_206_tab-Official_Symbol_Interactor_B
Caption: large pool of p62 interactors in both high and low throughput profiling assays ( **Supplementary Table S5**)  Click here for additional data file
Genes (668): AARS1, ABHD10, ABL1, ABLIM1, ACLY, ACOT1, ACSL3, ACTB, ACTG1, ACTR1A, ADAR, ADRM1, AFG2B, AHNAK, AIFM1, AIM2, AJUBA, AKT1S1, ALKBH5, AMER1, ANLN, AP2A2, AP2B1, AP3D1, APAF1, APRT, ARF4, ARFGEF3, ARHGAP32, ARHGEF1, ARHGEF18, ARHGEF28, ARHGEF40, ARPC1A, ARPC4-TTLL3, ASNS, ASPH, ATAD3A, ATAD3B, ATG4B, ATG7, ATG9A, ATP2A2, ATP5F1A, ATP5F1B, ATP5PD, BAG1, BAG3, BBC3, BCKDK, BCL2, BCR, BECN1, BICD1, BID, BIRC2, BLOC1S5, BPTF, BUB3, BUD23, BZW1, C1orf198, CACYBP, CAD, CALCOCO1, CALCOCO2, CAMK2A, CAPZA2, CASP8, CASP9, CAV1, CAVIN1, CC2D1A, CCAR2, CCDC50, CCDC61, CCDC77, CCDC85C, CCND1, CCNF, CCPG1, CCT2, CCT3, CCT4, CCT5, CCT6A, CCT7, CD44, CD48, CD59, CDC27, CDC37, CDK5RAP2, CENPB, CEP112, CEP131, CEP152, CEP170, CEP250, CEP290, CEP350, CEP43, CEP78, CEP85, CETN2, CHCHD3, CHDH, CHEK2, CHMP2B, CISD2, CKAP4, CKB, CLTC, CNOT1, CNOT10, CNOT12, CNOT2, CNP, CNST, CORO1B, CRBN, CSNK2A1, CSTF2T, CSTF3, CTHRC1, CTNNB1, CTNND1, CTPS1, CUL1, CUL2, CUL3, CYLD, DAP3, DARS2, DAXX, DAZAP2, DCXR, DDX3X, DDX5, DHX33, DHX37, DHX9, DIAPH3, DIP2B, DNAAF2, DNAI1, DNAI2, DNAJA2, DNAJA4, DNM1L, DNMT1, DRG1, DVL2, DVL3, DYNC1H1, DYNC1LI1, DYNC1LI2, EARS2, ECSIT, EDRF1, EEF1D, EEF2, EGLN3, EIF2S3, EIF3A, EIF4A1, EIF4B, EIF5B, EMILIN3, ENC1, ENPP1, ENTR1, EPDR1, EPRS1, ERAL1, ERLIN1, ESR1, EXOC4, FADD, FAM193A, FARP1, FARSA, FAS, FASN, FASTKD2, FBXO3, FBXW7, FHOD3, FKBP11, FKBP4, FLNA, FN1, FRYL, FTH1, FTL, FUS, G3BP1, G3BP2, GABARAP, GABARAPL1, GABARAPL2, GAPVD1, GART, GAS6, GDF15, GFM2, GGA3, GLG1, GNAI2, GNB1, GOLGA2, GOLGB1, GPC1, GPC4, GRIA1, GSTP1, GTF3C3, H2BC15, H2BC5, H3C7, HADHA, HADHB, HDAC6, HECTD1, HEXB, HGS, HIF1A, HMGB1, HMGB2, HMOX1, HNRNPA0, HNRNPAB, HNRNPUL1, HS2ST1, HSD17B12, HSP90AA1, HSP90AB1, HSPA1B, HSPA4, HSPA5, HSPA8, HSPH1, HTT, IARS2, ID1, ID2, IFIH1, IFT172, IFT74, IGF2BP1, IGF2BP3, IGF2R, IK, IKBKB, ILF2, IMPDH2, INA, INSR, IPO5, IPO7, IQGAP1, IQGAP2, IQSEC1, IRAK1, IRF3, IRF8, ISG15, ITIH5, JADE3, JUN, KAT5, KEAP1, KIAA1671, KIF11, KIF14, KIF7, KLHL3, KLHL8, KPNA2, KPNA3, KPNA4, KPNB1, LAMP2, LDHA, LGALS1, LGALS3BP, LIMD1, LLGL1, LPL, LPP, LRRC59, LRRK2, LUZP1, LZTS2, MAGED1, MAGI1, MAGT1, MALT1, MAP1LC3A, MAP1LC3B, MAP1LC3C, MAP2K5, MAP3K3, MAP7, MAP7D3, MAPK1, MAPK14, MAPT, MAT2A, MAVS, MBP, MCL1, MEIS2, METAP2, MFF, MFN2, MIB1, MMS19, MOAP1, MOGS, MORF4L2, MPRIP, MRPL38, MRPS11, MRPS18B, MRPS21, MRPS22, MRPS23, MRPS26, MRPS28, MRPS34, MRPS9, MTCL1, MTDH, MTHFD1, MTMR4, MTOR, MTX2, MYD88, MYO1B, MYO5A, NAE1, NAV1, NBR1, NCOA4, NCOR1, NDUFA5, NDUFS2, NDUFS3, NEDD4, NEDD8, NEFM, NELFCD, NFE2L2, NFIX, NGFR, NIF3L1, NIPBL, NIPSNAP1, NIPSNAP2, NLRP3, NOD2, NOL8, NOL9, NOTCH1, NPM1, NPR3, NR4A1, NRBF2, NSUN4, NT5C2, NTRK1, NUDT19, NUP155, NUP188, OCRL, OFD1, OPTN, OSBPL8, OXSR1, PABPC1, PABPC4, PAFAH1B1, PAICS, PAIP1, PAK4, PARD3, PARK7, PARP1, PARP10, PAWR, PCLAF, PCNT, PDCD6, PDLIM3, PDLIM5, PDLIM7, PEBP1, PFKM, PFKP, PGAM5, PGD, PHGDH, PIBF1, PIK3C2B, PIK3R1, PINK1, PJA2, PLIN1, PML, PNKP, POLR2B, POLRMT, PPHLN1, PPIA, PPP1R13B, PPP2R1A, PPP2R3B, PPP2R5D, PPP6R3, PRKACA, PRKAR1A, PRKCD, PRKCI, PRKCZ, PRKN, PRPF31, PRPF38A, PRRC2A, PSIP1, PSMA6, PSMC1, PSMC2, PSMC3, PSMC4, PSMC5, PSMC6, PSMD12, PSMD2, PSMD3, PTRH2, PWP1, PYCARD, RAB18, RAB1A, RAB21, RAB2A, RAB5C, RAB6A, RAB7A, RAB8A, RACGAP1, RAD51, RAD54L2, RAI14, RAPGEF2, RARA, RB1CC1, RBM12B, RC3H1, RCN2, RELN, RFC1, RFC4, RHEB, RIGI, RIPK1, RIPK2, RNF114, RNF166, RNF168, RNF26, ROBO1, RPAP2, RPL12, RPL37A, RPP38, RPS15, RPS16, RPS17, RPS19, RPS24, RPS26, RPS27A, RPS5, RPS6KB1, RPS7, RPTOR, RRAGB, RRAGC, RRBP1, RRM1, RTN3, RTN4, S100A6, S100A9, SAR1B, SART1, SASS6, SCAMP3, SCO1, SCYL2, SDC2, SDC4, SDCBP, SEC16A, SEMA3C, SERPINA1, SERPINE2, SESN2, SETX, SIPA1L3, SIRT2, SKP2, SLAIN2, SLC25A1, SLC25A10, SLC25A11, SLC25A3, SLC25A4, SLC38A2, SLIRP, SLK, SMARCD1, SMC4, SMG1, SMG7, SMG8, SMU1, SNAP23, SNCA, SND1, SNRPE, SNTB1, SNTB2, SOD3, SOX2, SPART, SPATA20, SPATS2L, SPRED2, SQSTM1, SRP14, SRP72, SRPK1, SRPK2, SRPRA, SSBP1, SSR3, STAM, STARD7, STAT5A, STIP1, STK17A, STRBP, STXBP1, SYNCRIP, SYNGR2, SYNJ1, SYNJ2, TAB2, TAGLN2, TANC1, TAOK1, TAOK2, TARDBP, TAX1BP1, TBC1D15, TBK1, TCP1, TDRD3, TENT4A, TENT5C, TES, TFRC, TGM2, TJP1, TKT, TM9SF2, TMEM160, TMEM59, TNC, TNFAIP3, TNIP1, TNPO1, TNPO3, TNRC6A, TNRC6B, TOLLIP, TP53, TP53BP2, TPM2, TPP1, TPX2, TRAF2, TRAF3, TRAF6, TRIB3, TRIM11, TRIM21, TRIM26, TRIM32, TRIM37, TRIM63, TRIO, TRIP13, TRIP6, TRMT61B, TSR1, TTC28, TTF2, TTK, TTN, TUBA1B, TUBA1C, TUBB, TUBB2A, TUBB4B, TUBG1, TYSND1, UBA1, UBAP2L, UBB, UBC, UBE2D2, UBE2D3, UBQLN2, UCHL1, UCHL5, ULK1, ULK2, UPF3B, UQCRH, USP10, USP14, USP20, USP8, UTP23, UTRN, UXT, VANGL2, VAPA, VAPB, VCP, VDR, VHL, VIM, VWA8, WDFY3, WDR81, WDR82, WNK1, WRAP73, XIAP, XPO1, YBX1, YEATS2, YWHAB, YWHAE, YWHAZ, ZC3H15, ZC3H4, ZC3HAV1, ZCCHC14, ZCCHC2, ZFP36L2, ZFR, ZNF384
